Paper: PMC11502317
Source: Rummagene, which extracts columns of genes from supplementary tables. Genes are given as human symbols even where the study used another organism, and not in the table's order.

Column: DataSheet1.pdf-0-Gene
Genes (17): CCL3, CCL2, CXCL1, CXCL10, IL23A, GAPDH, CXCL5, IL17A, CXCL16, CXCL11, CCL4, CXCL2, CXCL12, CCL20, CCL5, IL6, CXCL9
